Source: Rummagene, which extracts columns of genes from supplementary tables. Genes are given as human symbols even where the study used another organism, and not in the table's order.

Genes (17): CD226 RPP21 CLEC16A SYCP1 TNXB HSPA1B NUDT3 FILIP1 MAGI2 BTNL2 CDKL2 PPP1R11 PRRT1 SH2B3 ABT1 PCDHB16 FANCC
Column: v1.xml-Table_2-UCSC_REFGENE_Name

Paper: PMC4792657
